Paper: PMC9117571
Source: Rummagene, which extracts columns of genes from supplementary tables. Genes are given as human symbols even where the study used another organism, and not in the table's order.

Column: v1.xml-Table_1-Unnamed_0
Genes (10): IL1B, DEFB4A, IFNG, IL17A, CCL20, SPRR2A, SPRR2B, IL36G, S100A12, IL36A
